Source: Rummagene, which extracts columns of genes from supplementary tables. Genes are given as human symbols even where the study used another organism, and not in the table's order.

Genes (6): CD209 SRSF1 SRSF2 SRSF3 SRSF5 TRA2A
Column: 41467_2022_34407_MOESM8_ESM.xlsx-Sheet_2-Unnamed_5; 41467_2022_34407_MOESM8_ESM.xlsx-Sheet_3-Unnamed_5
Caption: panel. Details about the AUCs plotted for each classifier are available within Supplementary Data **5-2**  Supplementary Data 5

Genes (5): CD209 SRSF2 SRSF3 SRSF5 TRA2A
Column: 41467_2022_34407_MOESM8_ESM.xlsx-Sheet_2-Unnamed_6; 41467_2022_34407_MOESM8_ESM.xlsx-Sheet_3-Unnamed_6
Caption: panel. Details about the AUCs plotted for each classifier are available within Supplementary Data **5-2**  Supplementary Data 5

Genes (28): ACTA1 ACTN2 CD14 CD163 CD19 CD209 CD4 CD80 CD86 CD8A CDH1 CEACAM8 FCGR1A FN1 FOXP3 FUT4 GSTM2 MYL1 MYO1G NCAM1 NEB PTPRC SRSF1 SRSF3 SRSF5 TPM3 TRA2A VIM
Column: 41467_2022_34407_MOESM10_ESM.xlsx-Sheet_2-Sheet_2_Peptides_monitored_in_PRM-MS_and_SRM-MS_experiments
Caption: not be confidently measured due to low signal-to-noise ratios (Supplementary Data 4-2–4-6; Supplementary Data **7-2 – 7-4**)  Supplementary Data 7

Genes (34): ACTA1 ACTN2 CD14 CD163 CD19 CD209 CD3E CD4 CD80 CD86 CD8A CDH1 CEACAM8 FCGR1A FCGR3A FN1 FOXP3 FUT4 GSTM2 HLA-DRA IL2RA ITGAM ITGAX MYL1 MYO1G NCAM1 NEB PTPRC SRSF1 SRSF3 SRSF5 TPM3 TRA2A VIM
Column: 41467_2022_34407_MOESM10_ESM.xlsx-Sheet_2-Unnamed_3
Caption: not be confidently measured due to low signal-to-noise ratios (Supplementary Data 4-2–4-6; Supplementary Data **7-2 – 7-4**)  Supplementary Data 7

Genes (109): ADRM1 AKR1B10 ARHGEF1 ATP5PB BASP1 CA6 CALM2 CAV1 CBR1 CBR3 CD109 CFL1 CIRBP CKM CNN3 CNP CORO1B CORO7-PAM16 CPNE1 CRNN CRYZ CYRIB DDX46 DLG1 DNAJB6 DSC3 DSG3 DSTN EFHD2 EHD1 EIF2AK2 ELOB ESRP1 FABP5 FAM114A1 FERMT3 FMR1 FXR1 GCLC GSTM2 H3-3B HBA1 HLA-DRA HNRNPR HSP90B1 HSPB1 IFIT3 ILK INPP1 ITGB6 KRT79 LCP1 LEMD2 LETM1 LRRC41 MAGEA4 MFGE8 MMP10 MRE11 MRPL49 MTPN NAP1L1 NCEH1 NDUFAF4 NHERF1 NLRP7 NPC2 NUP155 PAIP1 PAWR PGM2 PIGR PKP1 PSMA1 PSMA2 PSMA6 PSMB10 PSMB3 PSME1 PSPC1 PTPN1 RBM4 RPL19 RPS11 RTN4 S100A14 S100P SAMHD1 SEPTIN2 SOD1 SRPRB SRSF10 SRSF3 STIM1 STIP1 STT3A TOM1 TOP1 TPM1 TPT1 TRIM29 TUBA1B UBE2G1 UBR4 UGP2 VBP1 YARS1 YBX1 ZNF326
Column: 41467_2022_34407_MOESM14_ESM.xlsx-Figure_2a-Figure_2a; 41467_2022_34407_MOESM5_ESM.xlsx-Sheet_1-Sheet_1_Differentially_abundant_proteins_between_pN_and_pN0_malignant_cells_from_primary_tumors_p_0_05_two-sided_unpaired_Student_s_t-test
Caption: using label-free quantitative MS in the discovery phase (Fig. 1a; Supplementary Data 1-1 and **1-2**)  Supplementary Data 2

Genes (82): ACLY AHSG AK3 ARCN1 BTK CAD CBR1 CCT3 CCT4 DDX1 DHX15 DPP3 EDF1 EFHD2 EIF2AK2 EIF2B4 EIF3A EIF5 EPX ERLIN1 FARSA FKBP9 GCN1 HLA-C HMGA1 HSPA4 ICAM1 IKBIP ILF2 IMPA1 IPO5 IRGQ ITGB4 KPNB1 KRT1 KRT19 KRT6B KRT77 KRT8 LAMP2 LCN2 LONP1 MT1M NCF4 NME1 OR3A2 PAICS PHGDH PHPT1 PLOD2 PNPLA6 POLR2H PRKDC PRMT5 PRPS1 PSMB1 PSMD11 PSMD2 PSMD4 RAB10 RNASE3 RPA3 RTCA SCARB2 SF3B2 SH3GLB1 SNRPA1 SRSF1 SSRP1 STMN1 TARS1 TINAGL1 TNFAIP8 TOMM22 U2AF2 UBA5 UBE2L6 UBXN1 UFM1 UGP2 VAT1 XPO1
Column: 41467_2022_34407_MOESM14_ESM.xlsx-Figure_2a-Unnamed_1; 41467_2022_34407_MOESM5_ESM.xlsx-Sheet_2-Sheet_2_Differentially_abundant_proteins_between_pN_and_pN0_non-malignant_cells_from_primary_tumors_p_0_05_two-sided_unpaired_Student_s_t-test
Caption: using label-free quantitative MS in the discovery phase (Fig. 1a; Supplementary Data 1-1 and **1-2**)  Supplementary Data 2

Genes (197): ACADM ACLY ACTA2 ALDOA AOC3 AP2A2 APCS ARHGAP25 ATP2A3 BIN1 BLVRA CA1 CA2 CAP1 CAPG CAT CAV1 CCT5 CD209 CNOT1 COL4A2 COPB1 COPE COPG1 CRYL1 CTSC CTSG DDRGK1 DDX19A DES DNAJC13 EEF1E1 EIF2AK2 EIF2S1 EIF3A EIF3D EIF3H EIF3L EIF4G1 EMC2 EPRS1 ERAP1 ERH ERO1A ETFA EXOSC3 FABP3 FABP5 FBN1 FHL1 FKBP3 FLII FUCA1 FYB1 GOLPH3 GOT1 GPSM3 GSTM2 GSTO1 HBA1 HBA2 HBB HBD HCLS1 HDGFL2 HIBADH HINT1 HLA-A HLA-C HMGB1 HSP90AB1 HSPA6 HSPA8 HSPA9 HSPD1 IL4I1 IMPDH2 IPO7 IRAG2 ISG15 ISG20 ITGB2 KARS1 KCTD12 KPNB1 LAMA5 LAMB2 LAMC1 LANCL1 LDHA LRRC47 LSM3 LUC7L2 LYZ MAPK1IP1L MAPK3 MMP2 MORF4L1 MS4A1 MSH2 MTDH MTHFD1 MVP MX1 MYH11 MYL9 NAP1L1 NAP1L4 NAPA NCKAP1L NDRG1 NEK9 NHP2 NPEPPS NUP155 NUP210 OGN OR3A2 PA2G4 PCNP PDCD6 PGK1 PKM PLIN3 POTEE PPA1 PPP2R5C PREP PRRC1 PSMB9 PSMC4 PSMD11 PTGES3 RAB3GAP1 RASAL3 RBM12B RNF213 RPL23A RPL28 RPRD1B RPS11 RPS28 RPS3A RTCB SCAMP3 SEC24C SELENBP1 SERPINC1 SERPING1 SERPINH1 SF1 SF3B2 SH3KBP1 SLC25A5 SNRPD3 SNRPN SOD2 SON SRP68 SRSF1 SRSF10 SRSF2 SRSF3 SRSF5 SRSF7 SSR1 STAT1 SUB1 SUMF2 TAGLN2 TAP1 TARS1 TBCA TGFB1I1 TMT1A TNPO1 TNS3 TNXB TOM1 TRA2A TRA2B TTN TUBA4A TXN TXNL1 TYMP UBA1 UBE2K UBR4 USP7 VAMP2 VAMP3 VBP1 VCL VTA1 WAS XRN2
Column: 41467_2022_34407_MOESM14_ESM.xlsx-Figure_2a-Unnamed_2; 41467_2022_34407_MOESM5_ESM.xlsx-Sheet_3-Sheet_3_Differentially_abundant_proteins_between_pN_and_pN0_non-malignant_cells_from_lymph_nodes_p_0_05_two-sided_unpaired_Student_s_t-test
Caption: using label-free quantitative MS in the discovery phase (Fig. 1a; Supplementary Data 1-1 and **1-2**)  Supplementary Data 2

Genes (79): AHNAK ANXA1 ANXA6 AP2A1 APOOL ARAP1 ASAP1 ATP5PD ATP5PF CAPN2 CCAR1 CD74 CES1 CETN2 COPB1 CPNE1 CRACD CRLF3 CUX1 DBT DNAJA2 DTD1 ECI2 EIF5 ERBIN ERGIC1 EXOC7 FARSA GGH HLA-DQA1 HPRT1 IQGAP1 ITGAX KHDRBS1 LAMP1 LRPPRC LYZ MAPRE1 MTPN NDUFB8 NDUFV2 NPEPPS NRGN NUP133 PABPC1 PANX1 PCOLCE PDLIM5 PECAM1 PGM2 PLOD1 RAB13 RAB21 RAB44 RELCH RPL7A RPRD1B RPS10 RPS17 S100A4 S100A8 SAMHD1 SEC13 SF3A1 SLC25A6 SLC44A2 SNRPA1 SPN STAT5B STEAP4 TFCP2 TOR2A TRPC6 TXNL1 UACA UBA52 UFM1 USP7 VPS11
Column: 41467_2022_34407_MOESM14_ESM.xlsx-Figure_2a-Unnamed_3; 41467_2022_34407_MOESM5_ESM.xlsx-Sheet_4-Sheet_4_Differentially_abundant_proteins_between_pN_and_pN0_buffy_coat_samples_p_0_05_two-sided_unpaired_Student_s_t-test
Caption: using label-free quantitative MS in the discovery phase (Fig. 1a; Supplementary Data 1-1 and **1-2**)  Supplementary Data 2

Genes (54): A2ML1 ACTN1 ACTR1A ALDOC ANPEP ARPC4 ATP5F1C ATP5MF-PTCD1 BAG3 BCAP31 CPNE1 CYBB DDX1 DDX3X DMBT1 EIF2S1 EIF4A2 ELANE EZR FDFT1 H4C1 HLA-B HP1BP3 HSPA1B HSPA5 HSPA8 HSPA9 IVL JUP KRT14 KRT16 KRT5 KRT74 LBR LMNA LTF MYL12A NAV3 NCCRP1 PA2G4 PGD PGM2 PLTP PNP POSTN PROM1 PSMD11 PSMD12 PYGL QPCT SYNE1 TIGAR TPT1 UBE2V1
Column: 41467_2022_34407_MOESM14_ESM.xlsx-Figure_2a-Unnamed_4; 41467_2022_34407_MOESM5_ESM.xlsx-Sheet_5-Sheet_5_Differentially_abundant_proteins_between_pN_and_pN0_saliva_samples_p_0_05_two-sided_unpaired_Student_s_t-test
Caption: using label-free quantitative MS in the discovery phase (Fig. 1a; Supplementary Data 1-1 and **1-2**)  Supplementary Data 2

Genes (22): ACLY CAV1 CBR1 COPB1 CPNE1 DDX1 EFHD2 EIF2AK2 EIF3A EIF5 GSTM2 KPNB1 LYZ NAP1L1 NPEPPS NUP155 PGM2 PSMD11 SF3B2 TARS1 TXNL1 VBP1
Column: 41467_2022_34407_MOESM14_ESM.xlsx-Figure_2c-Figure_2c

Genes (1259): A2M AAK1 AARS1 ABCF1 ABHD14B ABRACL ACAA1 ACAA2 ACADM ACADS ACADVL ACAT1 ACAT2 ACIN1 ACLY ACO1 ACO2 ACSS1 ACTA2 ACTB ACTBL2 ACTC1 ACTG1 ACTR2 ADAR ADD1 ADH1B ADH5 ADK ADPRS ADRM1 ADSL AGL AHCY AHCYL1 AHNAK AHSA1 AHSG AIFM1 AIMP2 AIP AK2 AK3 AKAP8 AKR7A2 ALAD ALB ALDH18A1 ALDH1A1 ALDH2 ALDH6A1 ALDH7A1 ALDOA ALDOC ALOX5 ALOX5AP ALYREF AMPD3 AMY1B ANP32A ANP32E ANXA1 ANXA11 ANXA4 ANXA5 ANXA6 AOC3 AP1B1 AP1G1 AP2A1 AP2A2 AP2B1 APBB1IP APCS APEX1 APOA1 APOA4 APOBEC3C APOC3 APOD APOE ARAP1 ARCN1 ARF1 ARF6 ARHGAP1 ARHGAP15 ARHGAP25 ARHGAP29 ARHGAP30 ARHGAP31 ARHGAP4 ARHGAP45 ARHGDIA ARHGEF1 ARHGEF2 ARL6IP5 ARPC1B ARPC2 ARPC5 ARPC5L ASAH1 ATIC ATP13A1 ATP1A1 ATP2A2 ATP2A3 ATP5F1A ATP5F1C ATP5PF ATP6V1A ATP6V1B2 ATP6V1E1 AZGP1 BACE1 BAG6 BANF1 BASP1 BAX BAZ1B BCAS2 BCL2 BCL2L13 BDH2 BGN BID BIN1 BIN2 BKGD BLVRA BLVRB BPNT1 BTK BUB3 BYSL C11orf98 C1QBP C1QC C3 C4B C9 CA1 CA2 CAD CALD1 CAMK2D CAMP CAND1 CANX CAP1 CAPG CAPN3 CAPRIN1 CAPZA1 CAPZA2 CAPZB CARS1 CAT CAV1 CAVIN1 CBFB CBR1 CBR3 CCAR2 CCS CCT2 CCT3 CCT4 CCT5 CCT6A CCT7 CCT8 CD14 CD38 CD44 CD5 CDC37 CDC42 CDK17 CDK5RAP3 CDV3 CELF2 CFAP20 CFB CFH CFHR1 CFL1 CHD4 CHID1 CHMP4B CHMP7 CIRBP CISD1 CKAP4 CKAP5 CLEC4G CLIC1 CLTC CMA1 CMAS CMPK1 CNN2 CNOT1 CNOT9 CNPY2 COASY COL12A1 COL14A1 COL15A1 COL1A1 COL1A2 COL4A1 COL4A2 COL6A1 COL6A2 COL6A3 COPA COPB1 COPB2 COPE COPG1 COPS3 COPS8 CORO1A CORO7-PAM16 COTL1 COX4I1 COX5A CPA3 CPNE1 CPNE3 CPT1A CPVL CR2 CRIP2 CRLF3 CRYL1 CS CSAG1 CSE1L CSK CSRP1 CSRP2 CSTA CSTB CTBP1 CTNNBL1 CTSC CTSG CTSH CTSS CTSZ CTTN CUL3 CYB5B CYB5R3 CYC1 CYCS CYFIP1 CYFIP2 CYRIA CYRIB DARS1 DAZAP1 DBNL DCAF15 DCLK1 DCN DCPS DCTN2 DCXR DDAH2 DDB1 DDOST DDRGK1 DDT DDX19A DDX21 DDX23 DDX39B DDX3X DDX5 DECR1 DEF6 DEFA3 DERL1 DES DGKA DHRS7 DHX15 DHX9 DIAPH1 DKC1 DLD DMD DNAJB1 DNAJB11 DNAJC13 DNAJC9 DNM1L DNM2 DNMT1 DNPH1 DOCK2 DOCK8 DPP3 DPYSL2 DRG1 DSG3 DSTN DTWD2 DUT DYNC1I2 DYNLRB1 ECH1 EDC4 EDF1 EEF1B2 EEF1D EEF1E1 EEF1G EFTUD2 EHD2 EHD4 EIF1 EIF2AK2 EIF2B4 EIF2S1 EIF2S2 EIF2S3 EIF3A EIF3B EIF3D EIF3E EIF3F EIF3G EIF3H EIF3I EIF3L EIF3M EIF4A1 EIF4A3 EIF4B EIF4G1 EIF5 EIF5A EIF5B EIF6 ELAVL1 EMC2 EMILIN1 EML3 EML4 ENG ENO1 ENO2 ENSA EPHX1 EPN1 EPPK1 EPRS1 EPS15 EPX ERAP1 ERAP2 ERH ERO1A ERP44 ETFA EVL EWSR1 EXOSC3 EZR F13A1 F2 FABP3 FABP5 FAM107B FAM120A FARSA FARSB FASN FBL FBLN1 FBLN2 FBLN5 FBN1 FEN1 FERMT3 FGB FGG FH FHL1 FIP1L1 FIS1 FKBP11 FKBP1A FKBP3 FKBP4 FLII FLNA FLNB FLOT1 FMNL1 FN1 FSCN1 FSIP2 FTH1 FTO FUCA1 FUS FYB1 G6PD GAA GAK GALK1 GANAB GAPDH GART GATD3 GBF1 GBP1 GC GCN1 GDI1 GFPT1 GFUS GGT5 GIMAP1-GIMAP5 GIMAP4 GIMAP7 GLG1 GLIPR2 GLO1 GLRX3 GLUD1 GMFG GMIP GMPPA GMPPB GMPS GNA13 GNAI2 GNB1 GNG2 GNL1 GNPDA1 GOLPH3 GORASP2 GOT1 GPI GPSM3 GPX3 GRHPR GSN GSPT1 GSR GSTK1 GSTM1 GSTM2 GSTM3 GSTO1 GSTP1 GYG1 GZMK H1-0 H1-10 H1-2 H1-5 H2AC20 H2AC6 H2AZ2 H2BC21 H3-3B H3C1 HACD3 HADHA HADHB HARS1 HBA1 HBA2 HBB HBD HCFC1 HCLS1 HDAC1 HDDC3 HDGFL2 HDLBP HEBP2 HIBADH HIBCH HINT1 HINT2 HK1 HLA-A HLA-B HLA-C HLA-DOB HLA-DPB1 HLA-DQA1 HLA-DQB1 HLA-DRA HLA-DRB1 HLA-DRB4 HLA-F HLA-G HMGB1 HNRNPA1 HNRNPC HNRNPDL HNRNPF HNRNPH1 HNRNPH2 HNRNPK HNRNPL HNRNPM HNRNPR HNRNPU HNRNPUL1 HNRNPUL2 HP1BP3 HPCA HPX HRG HRNR HSD17B10 HSD17B12 HSD17B4 HSP90AA1 HSP90AB1 HSP90B1 HSPA4 HSPA5 HSPA6 HSPA8 HSPA9 HSPB1 HSPD1 HSPG2 HSPH1 HUWE1 HVCN1 HYOU1 IAH1 IARS1 IARS2 ICAM1 ICAM3 IDH1 IDH3A IDH3B IFI35 IGL IL4I1 ILF2 IMPA1 IMPDH2 IPO4 IPO5 IPO7 IQGAP1 IQGAP2 IRAG1 IRAG2 ISG15 ISG20 ITGAL ITGAM ITGB1 ITGB2 ITIH2 JCHAIN KARS1 KATNAL2 KCTD12 KHDRBS1 KHSRP KIF2A KNG1 KPNA4 KPNB1 KPRP KRT1 KRT10 KRT17 KRT18 KRT2 KRT31 KRT33A KRT73 KRT77 KRT86 KRT9 LAGE3 LAMA5 LAMB2 LAMC1 LAMP1 LAMP2 LAMTOR1 LANCL1 LAP3 LARS1 LASP1 LBH LCK LCN2 LDHA LDHB LEMD2 LGALS1 LGALS3BP LGALS9 LGMN LIMD2 LMNA LMNB1 LMNB2 LPP LRRC4 LRRC47 LRRC59 LRRFIP1 LSM2 LSM3 LSM5 LSP1 LTA4H LTF LUC7L2 LUM LY75 LYPLA2 LYZ MACROH2A1 MAP2K3 MAP4 MAPK1 MAPK1IP1L MAPK3 MAPRE1 MARCKS MARCKSL1 MAT2A MAT2B MATR3 MBNL1 MCM2 MCM3 MCM5 MCM7 MCTS1 MDH1 MDH2 MECP2 MED24 METAP2 MICAL1 MIF MMP10 MMP2 MMP9 MNDA MOGS MORF4L1 MPDU1 MPO MRC1 MRE11 MRPL19 MRPL38 MS4A1 MSH2 MSN MTA2 MTAP MTDH MTHFD1 MUC19 MVP MX1 MX2 MYDGF MYG1 MYH10 MYH11 MYH14 MYL12A MYL6 MYL9 MYO1C MYO1G NAAA NAALADL1 NACA NAGK NAP1L1 NAP1L4 NAPA NARS1 NAXE NCBP1 NCEH1 NCKAP1L NDRG1 NDUFA5 NDUFA9 NDUFV1 NDUFV2 NEK9 NELFB NES NFKB1 NFKB2 NHERF1 NHP2 NIBAN1 NID1 NID2 NIPSNAP1 NIT1 NKAPD1 NME1 NME3 NMT1 NOL6 NONO NOP2 NOP56 NOP9 NPEPPS NPLOC4 NRBP1 NRP2 NSUN2 NT5C2 NUBP2 NUCB1 NUDT21 NUP133 NUP155 NUP205 NUP210 NUP35 NUP43 NUP85 NUTF2 OAS3 OGFR OGN OR3A2 ORM1 OSGEP OXSR1 PA2G4 PABPC1 PABPN1 PAFAH1B2 PAFAH1B3 PAICS PAK2 PARK7 PARP14 PATL1 PAXX PCBP1 PCBP2 PCMT1 PCNP PCOLCE PDAP1 PDCD4 PDCD5 PDCD6 PDCD6IP PDHA1 PDHB PDIA3 PDIA6 PDLIM1 PDS5B PDXK PEBP1 PECAM1 PFKP PGAM1 PGD PGK1 PGM1 PGM2 PGM3 PHGDH PIAS1 PICALM PIK3R1 PKM PLAA PLCG2 PLD3 PLEC PLIN3 PLS3 PMPCA PNP PNPT1 POLDIP3 POLR2A POSTN POTEE PPA1 PPA2 PPM1F PPP1CA PPP1R12A PPP2CA PPP2R2A PPP2R5C PPP3CA PPP6C PPP6R1 PRCP PRDX2 PRDX3 PRDX6 PRELP PREP PRKACB PRKAR1A PRKAR2A PRKCSH PRMT1 PRMT5 PRPF6 PRPF8 PRPSAP2 PRRC1 PSAP PSIP1 PSMA1 PSMA2 PSMA3 PSMA5 PSMA6 PSMB1 PSMB10 PSMB2 PSMB4 PSMB9 PSMC2 PSMC4 PSMC5 PSMD1 PSMD10 PSMD11 PSMD12 PSMD13 PSMD14 PSMD2 PSMD3 PSMD4 PSMD5 PSMD6 PSPC1 PTBP1 PTGES3 PTPN1 PTPN18 PTPN6 PTRH2 PUF60 PYCARD PYM1 QDPR RAB1B RAB21 RAB2A RAB3GAP1 RAB6B RAB7A RAB8A RABEP2 RAC2 RACK1 RAD23B RALB RANBP1 RANGAP1 RARS1 RASAL3 RBBP4 RBM12B RBM14 RBM3 RBM39 RBM8A RBMX RBX1 RCC2 RCN1 RFTN1 RHOA RIC8A RNASE3 RNF213 RNH1 RNPEP RO60 RPIA RPL10 RPL11 RPL12 RPL13 RPL13A RPL14 RPL15 RPL18 RPL18A RPL23 RPL23A RPL26 RPL27 RPL28 RPL29 RPL3 RPL30 RPL31 RPL32 RPL35A RPL36 RPL5 RPL7 RPL7A RPL8 RPL9 RPLP2 RPN1 RPN2 RPRD1B RPS10 RPS11 RPS13 RPS14 RPS18 RPS19 RPS21 RPS24 RPS26 RPS27 RPS28 RPS29 RPS3 RPS3A RPS4Y1 RPS6 RPS7 RPSA RRAGA RRAS RRBP1 RSU1 RTCA RTCB RTRAF RUVBL1 RUVBL2 S100A6 S100A8 S100A9 SACM1L SAE1 SAMHD1 SAR1A SASH3 SCAMP3 SCFD1 SCRN1 SDHB SEC11A SEC13 SEC22B SEC23A SEC23B SEC23IP SEC24A SEC24B SEC24C SEC31A SEC61B SELENBP1 SERBP1 SERPINA1 SERPINA3 SERPINB1 SERPINB6 SERPINB9 SERPINC1 SERPING1 SERPINH1 SET SF1 SF3A1 SF3A3 SF3B1 SF3B2 SF3B3 SF3B4 SFXN1 SGPL1 SGSH SH3BGRL SH3BP1 SH3GLB2 SH3KBP1 SHMT1 SHMT2 SIGLEC1 SIPA1 SKAP1 SKP1 SLC1A5 SLC25A11 SLC25A5 SLC25A6 SLC2A1 SLC3A2 SLC4A1 SLTM SMAP2 SMARCC2 SMARCD2 SMC1A SMCHD1 SMU1 SNAP23 SND1 SNRNP200 SNRNP40 SNRNP70 SNRPA SNRPA1 SNRPB2 SNRPD1 SNRPD2 SNRPD3 SNRPE SNRPF SNRPG SNRPN SNU13 SNX18 SNX2 SOD2 SOD3 SON SORD SP100 SPTAN1 SPTBN1 SQOR SREK1 SRP14 SRP68 SRP72 SRP9 SRPRB SRRT SRSF1 SRSF10 SRSF11 SRSF2 SRSF3 SRSF5 SRSF7 SRSF9 SSB SSBP1 SSR1 SSR4 SSRP1 STAB1 STAB2 STAT1 STAT6 STK24 STK36 STMN1 STOM STRBP STX7 SUB1 SUCLG2 SUGT1 SULT1A4 SUMF2 SUN2 SUPT6H SURF4 SWAP70 SYNCRIP SYNGR2 TAF15 TAGLN TAGLN2 TALDO1 TAP1 TAP2 TAPBP TARDBP TARS1 TBC1D10C TBCA TBCB TBL2 TBL3 TCEA1 TCERG1 TCL1A TCOF1 TCP1 TERF2IP TES TF TFAM TG TGFBI TGM2 THBS2 THEMIS2 THOC2 THRAP3 THUMPD1 THY1 TIAL1 TIGAR TINAGL1 TKFC TKT TLN1 TMED10 TMED2 TMED9 TMEM109 TMEM258 TMEM43 TMOD3 TMSB10 TMT1A TMX4 TNC TNFAIP2 TNPO1 TNPO3 TNS3 TNXB TOM1 TOMM22 TOP2B TOR1AIP1 TPD52L2 TPM1 TPM3 TPM4 TPP1 TPP2 TPSAB1 TPT1 TRA2A TRA2B TRAPPC3 TRIM25 TRIM28 TRMT112 TRMT61A TSNAX TTC38 TTLL12 TTN TTR TUBA1B TUBA4A TUBB TUBB2B TUBB3 TUBB4B TUBB6 TUBG1 TUFM TXN TXNDC17 TXNDC5 TXNL1 TXNRD1 TYMP U2AF1 U2AF2 U2SURP UBA1 UBA2 UBAP2L UBB UBE2K UBE2L3 UBE2L6 UBQLN1 UBQLN2 UBR4 UBXN1 UCHL3 UFD1 UFL1 UFM1 UGGT1 UPF1 UQCRB USO1 USP24 USP5 USP7 USP9X VAMP2 VAMP3 VAMP8 VAPB VAT1 VBP1 VCL VCP VDAC2 VIM VKORC1L1 VPS13C VPS26C VPS29 VPS4B VPS8 VTA1 VTN VWF WARS1 WAS WASF2 WDR37 WDR44 WDR82 WIPF1 WTAP XPNPEP1 XRCC5 XRN2 YBX1 YWHAB YWHAE YWHAG YWHAH YWHAQ YWHAZ ZC3HAV1 ZW10
Column: 41467_2022_34407_MOESM14_ESM.xlsx-Figure_4d-Figure_4d

Genes (355): ACIN1 AHNAK AHNAK2 AKAP17A AKAP8L ALYREF AQR ARB2A ARL6IP4 ATXN7 BCAS2 BUD13 BUD31 C1QBP C9orf78 CASC3 CCNL1 CCNL2 CDC40 CDC5L CDK11A CDK12 CDK13 CELF1 CELF2 CIRBP CIRSR CLASRP CLK1 CLK2 CLK3 CLK4 CLNS1A CLP1 CRNKL1 CTNNBL1 CWC15 CWC22 CWC25 CWC27 CWF19L1 CWF19L2 DAZAP1 DBR1 DCPS DDX1 DDX17 DDX23 DDX39A DDX39B DDX41 DDX46 DDX47 DDX5 DHX15 DHX16 DHX35 DHX38 DHX8 DHX9 DYRK1A ECD EFTUD2 EIF4A3 ENY2 ERN1 FAM50A FASTK FMR1 FRG1 FUS FXR1 FXR2 GCFC2 GEMIN2 GEMIN5 GEMIN7 GPATCH1 GPKOW GRSF1 HABP4 HNRNPA1 HNRNPA1L2 HNRNPA2B1 HNRNPA3 HNRNPC HNRNPF HNRNPH1 HNRNPH2 HNRNPH3 HNRNPK HNRNPL HNRNPM HNRNPR HNRNPU HSPA1A HSPA8 HTATSF1 IK ISY1 IVNS1ABP IWS1 JMJD6 KAT2A KAT2B KDM1A KHDRBS1 KHSRP LARP7 LGALS3 LSM1 LSM10 LSM2 LSM3 LSM4 LSM5 LSM6 LSM7 LUC7L3 MAGOH MAGOHB MBNL1 MBNL2 MBNL3 METTL14 METTL16 METTL3 MFAP1 MPHOSPH10 MYOD1 NCBP1 NCBP2 NOL3 NONO NOVA1 NPM1 NRDE2 NSRP1 NUCLEOLIN NUP98 PABPC1 PAXBP1 PCBP4 PDCD7 PHF5A PIK3R1 PLRG1 PNN POLR2A PPARGC1A PPIE PPIG PPIH PPIL3 PPP2CA PPP2R1A PPP4R2 PPWD1 PQBP1 PRDX6 PRKRIP1 PRMT1 PRMT5 PRP4K PRPF18 PRPF3 PRPF31 PRPF38A PRPF38B PRPF4 PRPF40A PRPF40B PRPF6 PRPF8 PRX PTBP1 PTBP2 PTBP3 PUF60 PUS7 QKI RALY RBFOX1 RBFOX2 RBM10 RBM12 RBM12B RBM14 RBM15 RBM15B RBM17 RBM19 RBM22 RBM23 RBM25 RBM28 RBM3 RBM38 RBM39 RBM4 RBM41 RBM42 RBM44 RBM4B RBM5 RBM6 RBM7 RBM8A RBMX RBMX2 RBMXL1 REST RNF113A RNPC3 RNPS1 RP9 RPS13 RPS26 RPUSD4 RRAGC RRP1B RSRC1 SAP18 SART1 SART3 SCAF11 SCNM1 SETX SF1 SF3A1 SF3A2 SF3A3 SF3B1 SF3B2 SF3B3 SF3B4 SF3B5 SFPQ SFSWAP SLC38A2 SLC39A5 SLU7 SMNDC1 SMU1 SNIP1 SNRNP200 SNRNP25 SNRNP27 SNRNP35 SNRNP40 SNRNP48 SNRNP70 SNRPA SNRPA1 SNRPB SNRPB2 SNRPC SNRPD1 SNRPD2 SNRPD3 SNRPE SNRPF SNRPG SNRPN SNW1 SON SREK1 SREK1IP1 SRPK1 SRPK2 SRRM1 SRRM2 SRRM4 SRSF1 SRSF10 SRSF11 SRSF12 SRSF2 SRSF3 SRSF4 SRSF5 SRSF6 SRSF7 SRSF8 SRSF9 STRAP SUGP1 SUGP2 SUPT20H SUPT3H SUPT6H SUPT7L SYF2 SYNCRIP TADA1 TADA2B TADA3 TAF10 TAF12 TAF15 TAF5L TAF9 TARDBP TCERG1 TFIP11 THOC1 THOC2 THOC3 THOC5 THOC6 THOC7 THRAP3 TIA1 TMBIM6 TRA2A TRA2B TRPT1 TRRAP TSEN15 TSEN2 TSEN54 TSLIG1 TSLIG3A TSLIG3B TTF2 TXNL4A TXNL4B U2AF1 U2AF1L4 U2AF2 UBL5 USB1 USP22 USP39 USP49 WBP11 WBP4 WDR77 WDR83 WTAP XAB2 YBX1 YTHDC1 ZBTB7A ZC3H10 ZC3H13 ZCCHC8 ZCRB1 ZMAT2 ZMAT5 ZNF326 ZNF638 ZNF830 ZRANB2 ZRSR2
Column: 41467_2022_34407_MOESM14_ESM.xlsx-Figure_5c-Figure_5c

Genes (26): AHNAK DDX1 DHX15 HSPA8 KHDRBS1 LSM3 PABPC1 PRMT5 RBM12B RTCB SF1 SF3A1 SF3B2 SNRPA1 SNRPD3 SNRPN SON SRSF1 SRSF10 SRSF2 SRSF3 SRSF5 SRSF7 TRA2A TRA2B U2AF2
Column: 41467_2022_34407_MOESM14_ESM.xlsx-Figure_5e-Unnamed_1; 41467_2022_34407_MOESM9_ESM.xlsx-Sheet_2-Unnamed_1
Caption: (adjusted p ≤ 0.05; two-sided Wilcoxon test and Benjamini-Hochberg correction) (Fig. 5c; Supplementary Data **6-1**)  Supplementary Data 6

Genes (10): ACTA1 ACTN2 CDH1 FN1 GSTM2 MYL1 MYO1G NEB TPM3 VIM
Column: 41467_2022_34407_MOESM7_ESM.xlsx-Sheet_1-Unnamed_1
Caption: in lymph nodes metastasis at transcript or protein levels (Fig. 3e, f; Supplementary Data **4-1**)  Supplementary Data 4

Genes (14): CD14 CD19 CD209 CD3E CD4 CD8A CEACAM8 FCGR3A ITGAM PTPRC SRSF1 SRSF3 SRSF5 TRA2A
Column: 41467_2022_34407_MOESM7_ESM.xlsx-Sheet_2-Unnamed_3; 41467_2022_34407_MOESM7_ESM.xlsx-Sheet_3-Unnamed_3
Caption: in lymph nodes metastasis at transcript or protein levels (Fig. 3e, f; Supplementary Data **4-1**)  Supplementary Data 4

Genes (13): CELF2 HNRNPL KHDRBS1 RBM4 SF1 SRSF1 SRSF11 SRSF2 SRSF3 SRSF5 SRSF6 SRSF7 TRA2B
Column: 41467_2022_34407_MOESM9_ESM.xlsx-Sheet_3-Sheet_3_Human_targets_of_the_splicing_factors_associated_with_metastasis_searched_in_SpliceAidF_database
Caption: (adjusted p ≤ 0.05; two-sided Wilcoxon test and Benjamini-Hochberg correction) (Fig. 5c; Supplementary Data **6-1**)  Supplementary Data 6

Genes (40): ACTB APC APOA2 BCL2 BRCA1 CALCA CASP2 CD247 CD44 CFTR F3 FGB FMR1 FN1 GSTZ1 HBB HIPK3 HLA-DQB1 HNRNPA2B1 IGF1 MAPT MTRR NOS3 NUMB PDHA1 PLP1 PTPRC RAC1 SCN8A SLC2A2 SMN1 SMN2 SRC SRSF7 THRA TJP1 TPM1 TPM2 TRA2B VEGFA
Column: 41467_2022_34407_MOESM9_ESM.xlsx-Sheet_3-Unnamed_1
Caption: (adjusted p ≤ 0.05; two-sided Wilcoxon test and Benjamini-Hochberg correction) (Fig. 5c; Supplementary Data **6-1**)  Supplementary Data 6

Paper: PMC9640649
